Gene lists read by software from the paper's tables and supplementary files (Rummagene). Names were converted to human gene symbols, whatever the organism studied; row order is not kept.

Genes (5): FOXO1, JUN, MMP7, MTOR, MYC
Column: v1.xml-Table_1-Proteins

Paper: PMC5250534
